Gene lists read by software from the paper's tables and supplementary files (Rummagene). Names were converted to human gene symbols, whatever the organism studied; row order is not kept.

Genes (16): ERBB4, AKT3, HRAS, FLT4, FGFR1, EGFR, FGFR4, FLT1, AKT1, ERBB3, BRAF, FGFR2, ERBB2, FLT3, AKT2, FGFR3
Column: cancers-12-03081.nxml--RTK_PI3K_RAS
Caption: pathway mutations. Genes were grouped based on pathways as described in the methods and **Table 2**  Pathway definitionsKMT2CKMT2DLAD1MEN1NSD1RARARUNX1RUNX1T1RXRBSMARCA4

Genes (16): MET, PIK3R1, PIK3CA, NRAS, PIK3CD, RAC1, JAK3, KDR, JAK2, RET, KRAS, IGF1R, PTEN, PIK3CG, PIK3CB, RAF1
Column: cancers-12-03081.nxml--Other_Kinase
Caption: pathway mutations. Genes were grouped based on pathways as described in the methods and **Table 2**  Pathway definitionsKMT2CKMT2DLAD1MEN1NSD1RARARUNX1RUNX1T1RXRBSMARCA4

Genes (12): MAP2K2, NTRK3, PTPN11, ABL2, KIT, DDR1, NTRK1, MAP2K1, NTRK2, ALK, MAP2K4, ABL1
Column: cancers-12-03081.nxml--NOTCH
Caption: pathway mutations. Genes were grouped based on pathways as described in the methods and **Table 2**  Pathway definitionsKMT2CKMT2DLAD1MEN1NSD1RARARUNX1RUNX1T1RXRBSMARCA4

Genes (12): MAML1, NOTCH4, HEYL, FBXW7, NOTCH1, HES5, HES1, MAML2, NOTCH2, HEY1, NOTCH3, DTX1
Column: cancers-12-03081.nxml--DNA_Damage
Caption: pathway mutations. Genes were grouped based on pathways as described in the methods and **Table 2**  Pathway definitionsKMT2CKMT2DLAD1MEN1NSD1RARARUNX1RUNX1T1RXRBSMARCA4

Genes (13): BRCA2, BAP1, DNMT1, ERCC1, CHEK1, ATR, MLH1, ATM, FANCA, FANCB, BRCA1, ATRX, CHEK2
Column: cancers-12-03081.nxml--WNT
Caption: pathway mutations. Genes were grouped based on pathways as described in the methods and **Table 2**  Pathway definitionsKMT2CKMT2DLAD1MEN1NSD1RARARUNX1RUNX1T1RXRBSMARCA4

Genes (13): UBE2B, TET2, PALB2, TET1, TOP1, PARP1, RPA2, TOP2A, TRAF3, PMS2, TOP2B, MSH2, MSH6
Column: cancers-12-03081.nxml--Immune
Caption: pathway mutations. Genes were grouped based on pathways as described in the methods and **Table 2**  Pathway definitionsKMT2CKMT2DLAD1MEN1NSD1RARARUNX1RUNX1T1RXRBSMARCA4

Genes (14): ZNF750, TP63, VIM, CTNNB1, TWIST1, SRC, CDH1, AXIN2, FAT1, YAP1, RICTOR, SMO, SOX2, APC
Column: cancers-12-03081.nxml--Oxidation
Caption: pathway mutations. Genes were grouped based on pathways as described in the methods and **Table 2**  Pathway definitionsKMT2CKMT2DLAD1MEN1NSD1RARARUNX1RUNX1T1RXRBSMARCA4

Genes (16): HLA-A, SOCS1, CD274, SMAD2, TNF, NCAM1, PTPRCAP, TGFA, TGFBR2, ADA, TGIF1, LAG3, MS4A1, HLA-DRA, HLA-B, ICOS
Column: cancers-12-03081.nxml--Cell_Cycle
Caption: pathway mutations. Genes were grouped based on pathways as described in the methods and **Table 2**  Pathway definitionsKMT2CKMT2DLAD1MEN1NSD1RARARUNX1RUNX1T1RXRBSMARCA4

Genes (7): HIF1A, VHL, IDH1, KEAP1, CUL3, IDH2, PTGS2
Column: cancers-12-03081.nxml--Cell_Death
Caption: pathway mutations. Genes were grouped based on pathways as described in the methods and **Table 2**  Pathway definitionsKMT2CKMT2DLAD1MEN1NSD1RARARUNX1RUNX1T1RXRBSMARCA4

Genes (12): CDKN1B, E2F1, CCND1, CDKN2A, CDKN2B, AURKA, CDC7, MCM10, KNSTRN, CDKN1A, E2F2, MCM2
Column: cancers-12-03081.nxml--TP53
Caption: pathway mutations. Genes were grouped based on pathways as described in the methods and **Table 2**  Pathway definitionsKMT2CKMT2DLAD1MEN1NSD1RARARUNX1RUNX1T1RXRBSMARCA4

Genes (11): NPM1, RRM1, POLA1, MYC, TK1, POLB, MYCL, TERT, RB1, TYMS, MYCN
Column: cancers-12-03081.nxml--Differentiation
Caption: pathway mutations. Genes were grouped based on pathways as described in the methods and **Table 2**  Pathway definitionsKMT2CKMT2DLAD1MEN1NSD1RARARUNX1RUNX1T1RXRBSMARCA4

Genes (11): NFKB1, BIRC2, PTCH1, CASP9, MCL1, IKBKE, NFKB2, BCL2, BCOR, CASP8, FADD
Column: cancers-12-03081.nxml--Unnamed_11
Caption: pathway mutations. Genes were grouped based on pathways as described in the methods and **Table 2**  Pathway definitionsKMT2CKMT2DLAD1MEN1NSD1RARARUNX1RUNX1T1RXRBSMARCA4

Genes (12): BRD4, KMT2A, CIC, EZH2, ARID1A, AR, ASXL1, KMT2B, BMI1, BRD1, ARID1B, HDAC1
Column: cancers-12-03081.nxml--Unnamed_13
Caption: pathway mutations. Genes were grouped based on pathways as described in the methods and **Table 2**  Pathway definitionsKMT2CKMT2DLAD1MEN1NSD1RARARUNX1RUNX1T1RXRBSMARCA4

Genes (10): RXRB, KMT2C, LAD1, KMT2D, RUNX1, SMARCA4, RUNX1T1, NSD1, RARA, MEN1
Column: cancers-12-03081.nxml--Unnamed_14
Caption: pathway mutations. Genes were grouped based on pathways as described in the methods and **Table 2**  Pathway definitionsKMT2CKMT2DLAD1MEN1NSD1RARARUNX1RUNX1T1RXRBSMARCA4

Paper: PMC7690434
